Source: Rummagene, which extracts columns of genes from supplementary tables. Genes are given as human symbols even where the study used another organism, and not in the table's order.

Genes (1209): ABCB10 ABCC4 ABCC9 ABHD12 ABHD17B ABL1 ABLIM1 ABR ABRACL ACOT6 ACSM6 ACTRT3 ACVR1 ADAMTS1 ADAMTS15 ADAMTS17 ADAMTS19 ADAMTS5 ADAMTSL4 ADAP1 ADCY5 ADGRL2 ADGRL3 ADGRV1 ADM ADORA1 ADPRM ADRA2A ADTRP AGAP3 AGBL5 AGO3 AGPAT4 AHRR AKAP12 AKAP7 AKAP9 ALDH3A2 ALDH5A1 ALDOA ALG10B ALOX15 ALX4 AMD1 AMOTL2 AMPH AMZ2 ANAPC2 ANKRD18A ANKRD40 ANKRD42 ANKRD52 ANO6 ANTXR2 ANXA2R AP3M2 APBA1 APBB2 AQP4 ARAP2 ARF1 ARGLU1 ARHGAP18 ARHGAP21 ARHGAP27 ARHGAP31 ARHGAP6 ARHGEF11 ARID1A ARID1B ARID2 ARID4B ARIH1 ARK2N ARRDC4 ARSB ASAH2 ASS1 ATAD2B ATE1 ATG2A ATL2 ATP11A ATP2A2 ATP2B4 ATP5MC2 ATP6AP2 AURKAIP1 AVPR1B B3GALNT2 B3GNT2 B4GALT7 BAHCC1 BARHL1 BARHL2 BARX2 BAZ2B BBC3 BBS4 BCAP29 BCAR3 BCL11A BCOR BDH1 BDNF BEND3 BHLHE22 BHLHE41 BICC1 BICD1 BMI1 BMP1 BMPER BMPR1B BMPR2 BNC2 BOD1L1 BRIP1 C12orf57 C19orf12 C1orf53 C21orf91 C3orf70 C4orf36 CA13 CABCOCO1 CACHD1 CACNA1C CACNA2D1 CACNB3 CACUL1 CADPS2 CALCA CAMK2D CAMK4 CAMTA1 CAMTA2 CAPN11 CAPN2 CAPN7 CAPNS1 CASC3 CASP3 CAST CCDC126 CCDC170 CCDC178 CCDC18 CCDC184 CCDC6 CCDC7 CCDC88A CCL27 CCM2L CCNJ CCNO CCSAP CD164 CD300A CDC42BPA CDC42EP1 CDH18 CDH22 CDH24 CDH4 CDK13 CDKL1 CDKN1B CDKN2C CEBPG CENPV CEP112 CEP350 CEP72 CEP85L CFAP298 CH25H CHLSN CHRM3 CHST11 CIB2 CIBAR2 CILK1 CIT CITED2 CKS2 CLCC1 CLDN14 CLIP1 CLOCK CLSPN CLVS2 CLXN CMAS CMPK2 CMTM7 CNIH1 CNIH3 CNKSR3 CNN3 CNNM1 CNOT4 CNOT6L CNTNAP1 COL19A1 COL4A2 COLGALT2 COP1 COX14 CPEB3 CPEB4 CPLANE1 CPLX2 CPNE5 CPNE8 CREB1 CREBZF CREM CRH CRKL CRTC1 CRTC2 CRTC3 CSNK2A1 CTAGE1 CTIF CTNND1 CTSB CUL1 CXCR4 CXXC5 CYB5A CYTH1 DAB1 DAB2 DACH1 DAPK1 DCAF10 DCAF12L1 DCAF5 DCAKD DCANP1 DCP1A DCP2 DCTD DCUN1D1 DDHD1 DDX17 DDX31 DDX42 DDX47 DDX59 DEF6 DEFB134 DEFB136 DEGS1 DENND1B DENND2C DEPDC1 DERA DGKG DHH DHRS13 DHRS7 DIP2B DIS3L DISP3 DLC1 DLG5 DLL1 DLX1 DLX2 DMRT2 DMRTB1 DMTF1 DMTN DNAAF2 DNAH14 DNAJB14 DNAJC6 DNM1L DOCK5 DOCK7 DOCK8 DOP1A DPH7 DPYSL3 DRC8 DRD3 DSE DSP DUSP1 DUSP14 DUSP16 DYNC1I2 DYNLT1 EBF1 EBF2 ECEL1 ECHDC2 EEF1AKMT2 EFHD1 EFNA2 EFNA3 EFNA5 EFNB2 EGLN1 EGR2 EIF3A EIF3D EIF4ENIF1 EIF4G2 ELF2 ELL2 EMX2 EN2 ENAH EOGT EOMES EPB41L5 EPC1 EPHA3 EPHA6 EPHA7 EPHB1 EPHX1 ERBIN ERCC6L2 ERMARD ERN1 EVC EVI5 EVL EYA1 EYA4 F12 FAABTP FAM151B FAM161A FAM171A2 FAM171B FAM174B FAM20A FAM227B FAM43A FAM89A FAT3 FBP1 FBXL14 FBXO11 FBXO3 FBXO30 FBXO36 FBXO45 FBXO5 FBXW4 FCGR2A FEM1B FEM1C FGFBP3 FGFR1 FHIP2A FJX1 FMN2 FMNL2 FMNL3 FNBP1 FNDC3B FOCAD FOXC1 FOXD1 FOXD2 FOXG1 FOXJ2 FOXM1 FOXO3 FRYL FUCA2 FXN FZD2 FZD3 FZD8 GABBR2 GADD45A GADD45B GALNT2 GALNT7 GAS1 GATA4 GATA6 GBX2 GDNF GGNBP2 GHR GINM1 GJC1 GLCE GLI2 GLIS1 GLMN GLRX GLUL GNB4 GNG11 GOLIM4 GOLPH3 GPATCH1 GPBP1 GPC6 GPR108 GPR37 GPR39 GPR55 GPRC5A GRAP2 GREM2 GRID1 GRIK1 GRIK3 GRM4 GRSF1 GSTA4 GTF2H5 GUCY1A1 GUCY1A2 GULP1 H1-2 H1-4 H2AC25 H2AC6 H2AX H2AZ2 H3-3B H3C4 H4C16 HAAO HABP2 HAND1 HBEGF HDAC7 HDDC2 HDGFL3 HECTD1 HECW2 HES1 HES3 HES4 HEXB HEXIM1 HEY1 HFM1 HINT1 HINT3 HIPK3 HIVEP2 HJV HK1 HLX HMCN1 HMGN4 HMGXB4 HMOX1 HNRNPF HNRNPLL HNRNPU HOMER1 HOMER2 HOXA10 HOXA11 HOXA13 HOXA9 HOXB2 HOXB3 HOXB6 HOXB7 HOXB8 HOXB9 HOXC12 HOXC5 HOXC9 HRK HS3ST3B1 HSPH1 HUNK ICA1L ICOS ID2 ID4 IER2 IER5 IER5L IFNGR2 IFNLR1 IGF1R IGF2BP1 IGF2BP3 IGSF11 IL1RAP IL1RAPL1 IL6R IMPDH1 INHBA INPP5E INSC INTS2 IRF1 IRF2BP2 IRF2BPL IRS2 IRS4 IRX5 IRX6 ISL1 ISL2 ISLR ISLR2 ITGA3 ITGA6 ITGAV ITGB3 ITGB5 ITGB8 ITPR2 ITSN1 ITSN2 JAK2 JAKMIP2 JMJD1C JMJD4 JMY JUN KALRN KANSL1 KAT2B KAZALD1 KBTBD8 KCMF1 KCNAB1 KCNB1 KCNH5 KCNK1 KCNK13 KCNK16 KCNK17 KCNMA1 KCNN2 KCTD12 KCTD3 KDELR1 KDM3B KDM4B KHDC1 KIF13A KIF1B KIF21A KIRREL1 KITLG KLHL25 KLHL27 KRT78 KRT80 KRT85 LAMC1 LAPTM5 LARP1 LARP1B LATS1 LBX2 LFNG LGALS3BP LGI1 LHFPL2 LHX1 LHX8 LIN7A LIN9 LMO1 LNPEP LOXL1 LRATD2 LRFN2 LRIG3 LRMDA LRP11 LRP1B LRP6 LRR1 LRRC26 LRRC34 LRRC37A LRRC4 LRRC41 LRRC58 LRRC8C LRRK2 LRRN2 LSG1 LTBR LTC4S LUC7L2 LUC7L3 LUZP1 LYN LYST MAB21L3 MACF1 MACIR MACROH2A2 MAFB MAML1 MAN1A2 MAN2A1 MAN2A2 MANSC1 MAP2K4 MAP3K1 MAP3K14 MAP3K20 MAP3K4 MAP3K5 MAP3K8 MAP3K9 MAP4K5 MAP9 MARCKS MARK2 MBOAT1 MBTPS2 MCTP1 MECOM MED12L MED23 MED26 MEGF11 MEIS1 MGST3 MID2 MIDEAS MIER3 MINPP1 MIS18BP1 MKRN1 MLF2 MLLT6 MMP17 MN1 MOV10 MPC1 MRAP2 MRGBP MRPL39 MRPL46 MRPL58 MRPS33 MRPS34 MRPS35 MRTFB MSL2 MTARC2 MTERF4 MTIF2 MXI1 MYBBP1A MYC MYO10 MYO18A MYO1D MYO5C MYOCD NAA25 NAA40 NAF1 NANS NAP1L2 NAPA NAV2 NBPF1 NCEH1 NCOA7 NCOR1 NDFIP1 NDN NECTIN1 NEDD9 NEFL NEGR1 NELL2 NES NET1 NEUROG3 NFATC2 NFE2 NFE2L2 NFIA NFKB1 NFKBIZ NFU1 NHERF1 NHLH2 NHLRC2 NID1 NIPA1 NIPAL2 NIPBL NKAIN2 NKX2-5 NLGN1 NLRP3 NMNAT2 NOG NOL11 NOL3 NPDC1 NPEPL1 NPM3 NPR3 NPTXR NR2F1 NR2F2 NR4A3 NR5A2 NRARP NRCAM NRF1 NRIP1 NRP1 NSD3 NSMCE4A NTN1 NUAK2 NUDT3 NXN NYX OAT OLFML2B OPN3 OR4B1 OR4D9 OSBP2 OSBPL10 OSBPL6 OSBPL7 OSMR OTUD7B OTULIN P2RY1 P3H2 P3H4 PABPC3 PAIP1 PALM2AKAP2 PANK1 PAPPA PARD3 PARD3B PARP4 PAWR PAX2 PAX6 PBLD PCBD1 PCBD2 PCBP2 PCDH10 PCDH7 PCDH9 PCNX4 PDCD2 PDCD6IP PDE10A PDE3A PDE3B PDE4B PDE4D PDE4DIP PDIK1L PDPN PDZD2 PDZD7 PDZD8 PEDS1-UBE2V1 PGBDF PGM1 PHACTR2 PHF10 PHF8 PHKB PHLDA1 PHPT1 PHTF2 PIGR PIK3C2B PIK3CA PIK3R1 PIP4K2A PIP5K1B PITPNC1 PJA2 PKIB PKNOX2 PKP4 PLAA PLB1 PLD5 PLEKHA2 PLEKHF1 PLEKHG1 PLEKHH1 PLK4 PLOD2 PLPP2 PLPP3 PLXNA2 PM20D2 PNMT PNRC1 POGK POGLUT2 POLG PON2 POU2F1 POU3F2 POU3F3 PPIC PPM1L PPP2R5A PPP3CC PPT1 PRAC1 PRCC PRCD PRDM1 PRDM12 PRDM5 PRDM6 PREP PREX1 PRICKLE2 PRKD1 PRKG1 PRLR PROS1 PRPH PRRC2B PSD2 PSD3 PSMD14 PSMD3 PSME1 PTBP3 PTF1A PTGFRN PTMA PTP4A2 PTPA PTPN9 PTPRG PTPRK PTPRM PTPRO PURA PXK PYDC2 QKI QRICH1 QSER1 RAB11FIP2 RAB32 RAB37 RAC1 RAD51AP2 RAF1 RAI1 RANBP17 RAPGEF1 RASA1 RASAL1 RASEF RASGRF2 RCAN1 RD3 RDH10 RDX REEP3 REEP5 REL RESF1 RETREG1 REV3L REX1BD REXO1 REXO4 RGS7 RGS7BP RHBG RHOB RHOBTB3 RIPK4 RND3 RNF115 RNF125 RNF157 RNF19A RNPEP ROBO1 ROBO2 ROPN1L ROR1 RPL36 RPRD2 RPRML RPS6KA2 RPSA RRP15 RSPH3 RUNX1 RUNX1T1 RUNX2 RWDD1 RYR2 S100A13 S100A2 SALL1 SAMD11 SAMD5 SAP30 SATB2 SCAF11 SCAF8 SCARB1 SCHIP1 SCN11A SCPEP1 SCYL1 SELENOT SEMA3C SEMA3D SEMA6A SEMA7A SENP5 SENP6 SERAC1 SERBP1 SERTAD1 SETD2 SETD7 SGK3 SH3RF1 SH3RF3 SHISAL1 SHPRH SIM2 SIRT1 SIRT5 SIX1 SKAP2 SKIDA1 SKOR1 SLC16A1 SLC19A2 SLC1A3 SLC1A5 SLC22A3 SLC22A5 SLC25A21 SLC35A1 SLC35A3 SLC35D1 SLC35F1 SLC35F3 SLC37A1 SLC39A14 SLC44A5 SLC47A1 SLC6A11 SLC6A18 SLC6A6 SLC6A8 SLC71A1 SLFN11 SLIT2 SMAD1 SMAD3 SMAD6 SMAD7 SMC4 SMIM15 SMYD2 SNCA SNRPG SNX25 SNX31 SNX9 SOAT1 SOD2 SORBS2 SORCS3 SOX11 SOX13 SOX17 SOX9 SP3 SPAG5 SPAG9 SPATA18 SPHK1 SPMIP3 SPOCK1 SPRING1 SPRY2 SPRY4 SREK1IP1 SRGAP1 SRSF12 SSPN ST8SIA6 STAMBPL1 STEAP2 STIM2 STK10 STN1 STRA6 STT3B STX2 STXBP5 STXBP5L SUGT1 SUPT16H SURF4 SYDE2 SYK SYNE1 SYNM SYNPO2 SYPL1 SYT7 SYVN1 TACC2 TAF5 TANC1 TARS3 TBC1D12 TBC1D19 TBC1D4 TBC1D9 TBCEL TBX18 TBX3 TCF7L1 TCF7L2 TEAD4 TEFM TENM4 TET1 TEX15 TFAM TFAP2C TFCP2L1 TGFB2 TGFBR3 TIMM22 TJP2 TLCD1 TLCD3A TLCD4 TLCD5 TLE2 TLE3 TLL2 TM9SF3 TMA16 TMBIM4 TMEM131 TMEM14A TMEM174 TMEM41A TMEM63A TMEM68 TNKS TNPO1 TNRC18 TOB1 TOP2B TOR4A TP53BP2 TP53RK TPO TPRA1 TRA2B TRAF3IP3 TRDMT1 TRIB1 TRIM33 TRIM46 TRIM47 TRIM67 TRIM7 TRIM8 TRIO TRIOBP TRIP12 TRMT9B TRPM3 TSEN15 TSLIG3C TSPAN9 TTC21A TTLL7 TUBA1C TUBB4B TUBGCP3 TWF1 TXNRD1 TYSND1 UBAP2L UBE2H UBE2J1 UBE2L3 UBL3 UBTF UCHL5 UCK1 UGCG ULK2 UNC13B UNC45A UNC5A UNC5C UNCX UPF1 USHBP1 USP1 USP13 USP25 USP3 USP47 USP9X UTRN VAV3 VAX1 VCAN VCL VCP VEGFA VGLL4 VPS13B VPS54 VRK2 VWA5B1 VWA8 WDFY3 WEE1 WHAMM WNK1 WNT10B WNT11 WNT4 WSCD1 WTAP WTIP XIRP1 XIRP2 XKR5 XKR6 XPR1 YAE1 YAF2 YBEY ZBTB16 ZBTB2 ZBTB7A ZC3H12C ZC3H7B ZCCHC2 ZCCHC3 ZEB2 ZFAND3 ZFHX4 ZFP36L2 ZFX ZFYVE16 ZFYVE9 ZHX2 ZIC2 ZIC5 ZMIZ1 ZMPSTE24 ZMYND11 ZMYND8 ZNF114 ZNF143 ZNF18 ZNF319 ZNF395 ZNF423 ZNF503 ZNF536 ZNF608 ZNF629 ZNF639 ZNF703 ZNF771 ZNF777 ZNF804A ZNHIT2 ZNHIT6 ZSWIM5 ZSWIM7 ZYG11A
Column: supp_gkq1326_Supplementary_data_1.xls-3_HEK293TUBF_location_analysis-GeneID
Caption: Supplementary Data

Genes (29): AGPAT4 ATG2A ATP4A BMI1 CLDN14 CNOT4 DAP DCAF12L1 FBXW4 FUBP3 H3C4 IRS4 KDELR1 KLHL27 MAN2B1 MED26 MYO1D PCBP2 PRCC PSMD14 PSMD3 SELENOT SETD2 SKIDA1 SLC6A8 SLCO1C1 UGT2B4 VAV3 ZMYND11
Column: supp_gkq1326_Supplementary_data_1.xls-6_K562_UBF_location_analysis-GeneID
Caption: Supplementary Data

Paper: PMC3130253
